Gene lists read by software from the paper's tables and supplementary files (Rummagene). Names were converted to human gene symbols, whatever the organism studied; row order is not kept.

Genes (95): ALX3, BARX1, BSX, CREB3, E2F4, E2F6, EGR1, EGR2, EGR3, ELF1, ELF4, ELK1, ELK3, ELK4, EMX1, EN1, EN2, ERF, ERG, ESR2, ESX1, ETS1, ETV1, ETV2, ETV3, ETV4, ETV5, ETV6, EVX1, EVX2, FEV, FLI1, GBX1, GBX2, GLI2, HESX1, HEY1, HEY2, HIF1A, HLTF, HMBOX1, HOXA2, HOXB3, HOXC13, HSF1, HSF2, HSF4, INSM1, ISX, LBX2, LHX2, LHX9, MAFF, MAFG, MAFK, MIXL1, MLXIPL, MSX1, MSX2, MTF1, MXI1, MYC, NFIC, NR2C2, NR3C1, NR3C2, NRF1, PBX3, POU1F1, POU2F1, POU2F2, POU3F1, POU3F2, POU3F3, POU3F4, POU5F1, POU5F1B, PRDM1, PRRX1, RAX2, REST, RHOXF1, RORA, SHOX, SIX1, SIX2, SMAD3, SNAI2, SPDEF, SRF, STAT1, TFAP2A, TFDP1, XBP1, ZBTB7A
Column: 13059_2021_2374_MOESM14_ESM.xlsx-ZT0_static-ALT_ID
Caption: engaged in either dynamic or constant contacts with circadian gene promoters (Fig. 3f, Table S**5**)  Additional file 14: Table S5. Transcription factor DNA binding motif enrichment analysis. This table contains the information from all time points for both dynamic and stable interactions separately

Paper: PMC8185950
